Paper: PMC3366038
Source: Rummagene, which extracts columns of genes from supplementary tables. Genes are given as human symbols even where the study used another organism, and not in the table's order.

Column: v1.xml-Table_2-Unnamed_2
Genes (9): HCN4, PITX2, WNT8A, AOPEP, CAV1, PRRX1, SYNPO2L, SYNE2, ZFHX3
